Gene lists read by software from the paper's tables and supplementary files (Rummagene). Names were converted to human gene symbols, whatever the organism studied; row order is not kept.

Genes (6): GPR63, AHR, PLEKHH1, TMEM106B, CNTN5, DEFB1
Column: 41398_2017_56_MOESM1_ESM.docx-1-Gene
Caption: this dataset to perform our studies of plasma 5-HT in these same patients21. See **Supplementary Methods**  Supplementary Materials

Genes (6): KYNU, GAPDH, IDO1, AHR, KMO, TDO2
Column: 41398_2017_56_MOESM1_ESM.docx-8-Antibody
Caption: this dataset to perform our studies of plasma 5-HT in these same patients21. See **Supplementary Methods**  Supplementary Materials

Paper: PMC5802574
